Paper: PMC11408246
Source: Rummagene, which extracts columns of genes from supplementary tables. Genes are given as human symbols even where the study used another organism, and not in the table's order.

Column: 43587_2024_682_MOESM3_ESM.xlsx-Supplementary_Table_10-Unnamed_4
Genes (887): A4GALT, ABHD12, ABL1, ACAN, ACE, ACP3, ACP5, ADA, ADA2, ADAM17, ADAMTS13, ADCYAP1R1, ADGRE2, ADGRG1, ADIPOQ, ADM, AGER, AGT, AIFM1, AIMP1, AK1, AK2, AKT1, ALB, ALDH1A1, ALDH2, ALDH3A1, ALDOB, ALK, ALOX5, AMN, ANGPT1, ANGPT2, ANXA3, AOC3, APOA1, APOC2, APOC3, APOE, APOH, APOL1, AQP4, AREG, ARG1, ARG2, ARHGDIA, ARHGDIB, ARID1A, ARL11, ARNT, ARTN, ASAH1, ASRGL1, ATF3, ATF6, ATG5, ATG7, ATIC, AURKB, AZGP1, B2M, B3GNT2, B4GALT5, BACH2, BAG3, BATF3, BCHE, BCL10, BCL2, BCL2A1, BCL2L1, BCL6, BGLAP, BGN, BIRC2, BIRC3, BIRC5, BLK, BLNK, BMF, BMP2, BMP4, BMP6, BNIP3, BRAF, BTG1, BTK, BTN3A2, C1GALT1C1, C1QC, C1R, C1S, C2, C3, C5, C6, C7, C8G, C9, CA9, CALD1, CARD9, CASP10, CASP3, CASP8, CAT, CAV2, CBS, CBX7, CCDC80, CCL11, CCL17, CCL19, CCL2, CCL20, CCL21, CCL22, CCL23, CCL24, CCL3, CCL3L1, CCL5, CCL7, CCL8, CCN1, CCN2, CCNA1, CCT5, CCT7, CD14, CD163, CD2, CD209, CD226, CD244, CD247, CD27, CD274, CD28, CD36, CD3E, CD3G, CD4, CD40LG, CD44, CD46, CD5, CD55, CD58, CD59, CD6, CD69, CD70, CD79A, CD79B, CD81, CD83, CD86, CD8A, CD8B, CDC42, CDCP1, CDH1, CDH17, CDHR3, CDK2, CDKN1A, CDKN1B, CDKN2B, CDKN2C, CDSN, CEBPA, CEBPE, CELF2, CFB, CFD, CFH, CFHR1, CFHR2, CFHR3, CFHR4, CFHR5, CFI, CFP, CFTR, CHD7, CHEK2, CHST3, CIB1, CLEC11A, CLEC12A, CLEC1A, CLEC4A, CLEC4D, CLEC4G, CLEC7A, CLIC1, CLTC, CLU, CNTN3, CNTNAP2, COL1A1, COL2A1, COL3A1, COL5A1, COMMD1, COPS5, CP, CR1, CR2, CREBBP, CREM, CRLF2, CRP, CRYAA, CRYBB2, CSF1, CSF2, CSF2RA, CSF3, CSF3R, CSK, CSNK2A1, CST1, CTCF, CTLA4, CTNNA3, CTNNB1, CTSC, CTSD, CTSH, CUL1, CX3CL1, CXADR, CXCL1, CXCL10, CXCL11, CXCL12, CXCL13, CXCL14, CXCL2, CXCL5, CXCL6, CXCL8, CXCL9, CYBC1, CYLD, CYP3A4, DAG1, DAPK1, DAPP1, DCN, DDIT3, DDIT4, DDX6, DEF6, DEFA5, DEFB4A, DERL1, DHFR, DNM2, DPP10, DSG1, DUSP4, EDAR, EDN1, EGF, EGLN1, EHMT2, EIF3B, EIF4A1, EIF4E, EIF4EBP1, EIF4G1, EIF5A, ELMO1, EMG1, ENO1, EPO, ETNK1, ETS2, EZH2, F2, F7, F8, FAM20A, FAS, FASLG, FAXDC2, FBL, FBLIM1, FBLN5, FCER1A, FCER2, FCGR1A, FCGR2A, FCGR2B, FCGR3A, FCGR3B, FCN3, FCRL3, FERMT3, FGF19, FGF2, FGF23, FGF5, FGF7, FGFR3, FGL2, FKBP5, FLT3, FLT4, FN1, FOSL2, FOXC2, FOXM1, FOXO1, FOXO3, FOXP1, FOXP3, FTCD, FUT2, FYN, G6PD, GAA, GAL, GALNT3, GAP43, GBP1, GC, GDF5, GDNF, GFAP, GGH, GLB1, GMPR, GNAS, GNG11, GP1BB, GRK2, GRPEL1, GSK3B, GSN, GSTM1, GSTP1, GSTT1, GTF2I, GUSB, GZMA, GZMB, HAPLN1, HAVCR2, HBB, HBEGF, HCK, HCLS1, HDGF, HERC5, HERPUD2, HES1, HEXIM1, HGF, HLA-C, HLA-DQA2, HLA-G, HLF, HMGB1, HMGCR, HMOX1, HNF1A, HNMT, HNRNPA2B1, HNRNPH1, HOXD4, HP, HPSE, HPX, HRAS, HSD11B1, HSP90AA1, HSP90AB1, HSPA1A, HSPA1L, HSPA5, HSPA6, HSPA9, HSPB1, HSPD1, HSPH1, HYOU1, ICAM1, ICOSLG, IDH1, IFIH1, IFIT2, IFIT3, IFNA1, IFNA2, IFNAR1, IFNB1, IFNG, IFNGR1, IFNL3, IFNLR1, IGF1, IGF1R, IGFBP3, IGLL1, IKBKB, IKBKG, IL10, IL10RA, IL10RB, IL12B, IL12RB1, IL13, IL15, IL16, IL17A, IL17C, IL17F, IL17RA, IL17RC, IL18, IL18R1, IL19, IL1A, IL1B, IL1R1, IL1R2, IL1RN, IL2, IL20, IL20RA, IL21, IL21R, IL22, IL23R, IL24, IL2RA, IL2RB, IL2RG, IL31, IL32, IL33R, IL4, IL4R, IL5, IL5RA, IL6, IL6R, IL6ST, IL7, IL7R, IL9, ILF2, IMMP2L, INS, IRAK4, IRF3, IRF4, IRF5, IRF6, IRF8, ISG15, ITCH, ITGA11, ITGA6, ITGAM, ITGB5, ITGB6, JAG2, JAK2, JUN, KDM1A, KDM4C, KDR, KDSR, KIAA0319L, KIF22, KIF3A, KIR3DL1, KIT, KITLG, KLF4, KLRC4, KMO, KMT2C, KMT2D, KNG1, KPNA1, KPNB1, KRAS, KRT19, LACC1, LAIR1, LAMTOR2, LBP, LCK, LCN2, LDLR, LEP, LEPR, LGALS1, LGALS9, LIF, LIFR, LILRA4, LILRA5, LOXL2, LPL, LTA, LTB4R, LTBR, LTF, LYN, MAD1L1, MALT1, MAP2K1, MAP2K6, MAPK1, MAPK3, MAPK8, MASP1, MAZ, MBL2, MCAM, MCL1, MDM2, MECP2, MEOX1, MERTK, MET, MGA, MGAT5, MGMT, MICA, MICB, MIF, MLN, MME, MMEL1, MMP1, MMP10, MMP12, MMP2, MMP7, MMP9, MOG, MPO, MRC1, MRE11, MSN, MTHFD2, MUC1, MUC16, MUSK, MVK, MX1, MYB, MYC, MYSM1, MYZAP, NAMPT, NCF1, NCF2, NCR1, NCR3, NDEL1, NECTIN1, NECTIN2, NEU1, NFE2L2, NFKB1, NFKBIA, NFKBIE, NGF, NHEJ1, NOS3, NOTCH1, NOTCH2, NPM1, NPPB, NPY, NQO1, NR1H4, NRAS, NRG1, NRSN1, NT5C2, NTF3, NTF4, NTRK1, NUCB1, NUP98, NUTF2, OAS1, OASL, OCLN, ODC1, OGG1, OLR1, OSM, OTC, PACSIN2, PADI4, PARP1, PAX4, PC, PCNA, PDCD1, PDE4D, PDGFB, PDGFD, PDGFRA, PDPK1, PECAM1, PF4, PGF, PGM5, PHF6, PIEZO1, PIK3CG, PIK3R1, PIM1, PIP, PIP4K2A, PLA2G4A, PLA2G7, PLAT, PLAU, PLAUR, PLCG1, PLCG2, PLEK, PLOD2, PML, PMM2, PNP, POLB, POMC, PON1, POSTN, PPARA, PPARG, PPBP, PPIB, PPP1R9B, PRAME, PRC1, PRDM1, PRDX1, PRDX3, PRDX4, PRDX5, PRKCA, PRKCB, PRKCD, PRKCQ, PRKG1, PRL, PRNP, PROC, PROS1, PRTN3, PSENEN, PSG5, PSIP1, PSMA4, PSMA5, PSMA6, PSMB10, PSMB4, PSMB9, PSMC3, PSMC5, PSMD6, PSME1, PSME2, PSME3, PSTPIP1, PTEN, PTGS2, PTH1R, PTHLH, PTK2, PTPN1, PTPN2, PTPN6, PTTG1, PVR, QPCT, RAB11B, RAB27A, RAB32, RAC1, RAC2, RAG1, RAN, RANBP1, RANGAP1, RAP2A, RB1, RBL2, RCAN1, RELB, RELN, RET, RFX5, RFXAP, RGMB, RGS1, RHOA, RIGI, RNASE3, RNASET2, RNF43, ROBO2, RPL5, RPS6KA1, RPS6KB1, RPSA, RRAGC, RTP4, S100A12, S100A8, SAMHD1, SAT1, SCARB1, SCO2, SELE, SELP, SERPINA1, SERPINE1, SERPINF1, SERPING1, SET, SETD2, SGK1, SH2B3, SH2D1A, SH3BGRL2, SH3KBP1, SHMT1, SIAE, SIGLEC1, SIGLEC6, SIRT1, SIRT2, SKP2, SLAMF1, SLC14A1, SLC22A16, SMAD3, SMAD4, SMS, SNRPD3, SOD1, SOD2, SOD3, SOX10, SPARC, SPI1, SPINK5, SPP1, SRPK2, ST3GAL1, ST6GAL1, ST6GALNAC2, ST6GALNAC5, STAB1, STAC, STAMBP, STAT1, STAT3, STAT5A, STAT5B, STAT6, STIM1, STK4, SULT1A1, SUMO4, SYK, TAC1, TALDO1, TANK, TAPBP, TBCE, TBK1, TBXAS1, TCL1A, TCN2, TEK, TENM3, TF, TFF3, TFPI, TFPI2, TFRC, TG, TGFB1, TGFB2, TGFBI, THBS1, THSD1, TIMP1, TIMP3, TIRAP, TLR1, TLR2, TLR3, TLR4, TLR5, TMPO, TNC, TNF, TNFAIP3, TNFAIP6, TNFAIP8, TNFRSF10A, TNFRSF11A, TNFRSF11B, TNFRSF12A, TNFRSF13B, TNFRSF13C, TNFRSF14, TNFRSF18, TNFRSF1A, TNFRSF1B, TNFRSF21, TNFRSF4, TNFRSF8, TNFRSF9, TNFSF10, TNFSF11, TNFSF12, TNFSF14, TNFSF4, TNIP1, TOPBP1, TP53, TPMT, TPO, TPP2, TPSAB1, TRAF1, TREM1, TREM2, TREML1, TRH, TRIM5, TSC2, TSHR, TSLP, TWF1, TXNDC5, TXNIP, TYK2, TYMS, UBD, UBE2E1, UBE2L3, UBE2L6, UGT1A1, UNC93B1, UNG, UPP1, VAMP7, VAV1, VAV3, VCAM1, VCP, VDR, VEGFA, VEGFD, VIP, VNN2, VSIG4, WAS, WNT10A, WWOX, XRCC1, XRCC4, YY1, ZAP70, ZBTB16, ZFAND3

Column: 43587_2024_682_MOESM3_ESM.xlsx-Supplementary_Table_13-Unnamed_4
Genes (247): A4GALT, ABHD12, ACP3, ADAM17, ADGRG1, AK1, AK2, AOC3, APOA1, APOC3, APOE, APOH, ARHGDIB, ARNT, ATF3, AURKB, BCL2L1, BMP2, BTG1, BTK, C1GALT1C1, C6, CALD1, CARD9, CASP10, CASP3, CAT, CAV2, CCL22, CCL24, CCL3, CCNA1, CCT5, CD226, CD244, CD27, CD3G, CD70, CD8A, CDC42, CDCP1, CDKN1A, CDKN1B, CDKN2B, CFD, CFHR2, CFTR, CHST3, CLEC4G, CLEC7A, CLIC1, CREM, CRLF2, CRYAA, CSK, CTCF, CTNNA3, CTSD, CX3CL1, CXCL14, CYLD, CYP3A4, DAPK1, DAPP1, DDX6, DEFB4A, DERL1, DPP10, DSG1, DUSP4, EIF4A1, EIF4E, EIF5A, ETNK1, F7, F8, FASLG, FCER1A, FGF7, FGL2, FLT3, FOSL2, FOXP3, G6PD, GAA, GAL, GMPR, GRK2, GSTM1, GSTT1, GTF2I, HAVCR2, HCLS1, HERC5, HES1, HEXIM1, HMGB1, HMOX1, HNRNPA2B1, HOXD4, HP, HSD11B1, HSP90AB1, HSPA5, HSPB1, HSPD1, HSPH1, IDH1, IFIH1, IFIT3, IFNB1, IFNGR1, IFNLR1, IKBKG, IL10, IL18, IL1R2, IL20RA, IL31, IL5RA, IL6R, IL7R, IL9, INS, IRF3, IRF4, IRF6, ISG15, ITCH, ITGB6, JAK2, KMT2C, KNG1, KPNA1, KPNB1, KRAS, KRT19, LCK, LEP, LIF, LTB4R, LTBR, LYN, MAPK3, MASP1, MECP2, MGA, MGMT, MME, MMEL1, MMP9, MOG, MPO, MX1, MYC, NAMPT, NCF1, NFE2L2, NOTCH2, NPY, NR1H4, NTRK1, OASL, OLR1, PACSIN2, PARP1, PDPK1, PGF, PHF6, PIEZO1, PIK3CG, PIK3R1, PIP4K2A, PLEK, PMM2, PNP, POMC, PPARG, PPP1R9B, PRDX1, PRDX5, PRKCA, PRKCB, PRKCD, PRKCQ, PROC, PSG5, PSMA5, PSMC3, PTHLH, PTTG1, RAB11B, RAB32, RAC1, RAC2, RAG1, RB1, RCAN1, RELN, RHOA, RNASE3, RNASET2, RPS6KA1, RTP4, SERPINA1, SERPINE1, SH2D1A, SH3BGRL2, SHMT1, SIAE, SLC14A1, SLC22A16, SNRPD3, SOX10, SPINK5, SPP1, SRPK2, ST3GAL1, ST6GALNAC2, STAB1, STAT1, STAT3, STAT5A, STAT6, STIM1, TAPBP, TBCE, TF, TG, TLR1, TLR5, TMPO, TNFRSF11A, TNFRSF13B, TNFRSF1B, TNFRSF8, TNFSF11, TPMT, TREM2, TRH, TRIM5, VAMP7, VAV1, VCP, VSIG4, WAS, XRCC1

Column: 43587_2024_682_MOESM3_ESM.xlsx-Supplementary_Table_16-Unnamed_4; 43587_2024_682_MOESM3_ESM.xlsx-Supplementary_Table_17-Unnamed_4; 43587_2024_682_MOESM3_ESM.xlsx-Supplementary_Table_19-Unnamed_4; 43587_2024_682_MOESM3_ESM.xlsx-Supplementary_Table_20-Unnamed_4; 43587_2024_682_MOESM3_ESM.xlsx-Supplementary_Table_22-Unnamed_4; and 4 more
Genes (35): CALD1, CASP3, CCL24, CD27, CD70, CDCP1, CDKN2B, CRLF2, CSK, DAPP1, DPP10, DSG1, EIF4A1, ETNK1, F7, HERC5, HOXD4, IL10, IL18, ITGB6, LYN, MGA, MYC, NAMPT, PACSIN2, PIK3CG, PLEK, PPARG, PPP1R9B, PRDX5, PRKCB, SLC14A1, SNRPD3, TLR5, TRIM5

Column: 43587_2024_682_MOESM3_ESM.xlsx-Supplementary_Table_28-Unnamed_2
Genes (24): CASP3, CCL24, CD27, CD70, CDCP1, CDKN2B, CRLF2, DAPP1, DPP10, DSG1, ETNK1, F7, HERC5, IL10, ITGB6, LYN, MGA, MYC, PIK3CG, PLEK, PRDX5, SLC14A1, SNRPD3, TLR5

Column: 43587_2024_682_MOESM3_ESM.xlsx-Supplementary_Table_28-Unnamed_6
Genes (14): CD27, CD70, CDCP1, CDKN2B, DAPP1, DPP10, ETNK1, HERC5, IL10, MYC, PLEK, SLC14A1, SNRPD3, TLR5

Column: 43587_2024_682_MOESM3_ESM.xlsx-Supplementary_Table_29-Unnamed_1
Genes (13): CD27, CD70, CDCP1, CDKN2B, DPP10, ETNK1, HERC5, IL10, MYC, PLEK, SLC14A1, SNRPD3, TLR5

Column: 43587_2024_682_MOESM3_ESM.xlsx-Supplementary_Table_29-Unnamed_4
Genes (24): CASP3, CCL24, CD27, CD70, CDCP1, CDKN2B, CRLF2, DPP10, DSG1, EIF4A1, ETNK1, F7, HERC5, IL10, ITGB6, LYN, MGA, MYC, PIK3CG, PLEK, PRDX5, SLC14A1, SNRPD3, TLR5

Column: 43587_2024_682_MOESM3_ESM.xlsx-Supplementary_Table_31-Supplementary_Table_31a_Heterogeneity_tests_Cochran_s_Q_for_two-sample_MR
Genes (16): CASP3, CD27, CD70, CDCP1, CDKN2B, DSG1, ETNK1, F7, ITGB6, LYN, MGA, MYC, PIK3CG, SLC14A1, SNRPD3, TLR5

Column: 43587_2024_682_MOESM3_ESM.xlsx-Supplementary_Table_33-Supplementary_Table_33_Upstream_regulator_analyses
Genes (1385): AAMDC, ABCA1, ABCG1, ACACA, ACACB, ACAN, ACE, ACKR3, ACOT11, ACOT13, ACP1, ACSL1, ACSL4, ACSL6, ACSS2, ACTG1, ACTL6A, ACTN4, ACTR2, ACVR1C, ACVRL1, ADA, ADAM12, ADAMDEC1, ADAP1, ADCYAP1, ADH1C, ADIPOQ, ADIPOR1, ADIPOR2, ADM2, ADORA1, ADORA3, AEBP1, AFF1, AFF4, AGPAT2, AGT, AHNAK, AHR, AIM2, AIMP1, AKAP10, AKIRIN2, AKR1B1, AKT1, ALDH1A1, ALDH1A2, ALK, AMD1, ANGPT2, ANGPTL2, ANKS6, ANXA2, APBB1, APC, APCS, APEX1, APOB, APOC1, APOE, APOL1, APP, AQP11, AQP7, ARHGAP21, ARHGAP29, ARHGAP31, ARID5A, ARNT, ARRB2, ASNS, ASPH, ASPM, ASS1, ASXL2, ATAD2, ATF2, ATG16L1, ATG5, ATG7, ATIC, ATP5PO, ATP6V0A2, ATP8A2, AURKA, AURKB, AXIN1, AXL, AZGP1, BACH1, BAD, BAG3, BCAR1, BCAS3, BCKDHA, BCL2, BCL2L10, BCL2L11, BCL6, BCL6B, BCO1, BCR, BEST4, BEX2, BHLHE40, BIRC7, BLACAT1, BMP2, BMP4, BMP7, BMPR1B, BPIFB1, BPTF, BRD4, BRD8, BTK, C1QBP, C1QL4, C1QTNF6, C1orf35, C3, C5, C5AR1, C5AR2, CACNA1A, CACNA1S, CALCA, CAMKK1, CAMP, CAMSAP1, CAPN2, CARD11, CARD9, CASP1, CASP4, CASP6, CASR, CAV1, CAV3, CAVIN1, CBFB, CBL, CBX3, CBX4, CBX8, CCAR1, CCDC80, CCDC88C, CCL13, CCL19, CCL2, CCL7, CCL8, CCN1, CCNC, CCND1, CCNT1, CCR2, CCR5, CCR6, CD180, CD19, CD1D, CD200, CD200R1, CD209, CD22, CD226, CD27, CD28, CD2AP, CD34, CD36, CD3E, CD40, CD40LG, CD44, CD46, CD47, CD5, CD55, CD69, CD70, CD80, CD82, CD83, CD84, CD86, CD8A, CD9, CDC25B, CDC37, CDC42, CDC45, CDC73, CDCA2, CDCA3, CDCP1, CDH1, CDK6, CDK9, CDKN1A, CDKN2A, CDKN2C, CDX2, CEBPA, CEBPB, CEBPD, CEBPE, CEBPG, CENPN, CENPX, CETP, CFH, CGAS, CHCHD10, CHCHD5, CHEK1, CHI3L1, CHRNA1, CHRNA3, CHST2, CHST4, CHUK, CIP2A, CIRBP, CITED2, CKLF, CLCA2, CLDN10, CLEC1B, CLEC4E, CLEC6A, CLEC7A, CMTM7, CNBP, CNOT1, CNOT12, CNOT3, CNOT7, CNOT9, CNR2, CNTF, COCH, COL18A1, CORO6, CORT, COX4I1, COXFA4L2, CPAP, CPB2, CPE, CPEB1, CR1L, CRBN, CREB1, CREB5, CREBBP, CREG1, CRH, CRLF2, CRP, CRTC2, CRYAB, CSDE1, CSE1L, CSF1, CSF2, CSF2RA, CSF2RB, CSF3, CSF3R, CSGALNACT1, CSNK1A1, CSNK2B, CTDSP1, CTR9, CTSB, CTSE, CTSG, CTSK, CTSS, CTSZ, CUEDC2, CUL1, CX3CL1, CXCL13, CXCL6, CXCL9, CXCR2, CXCR3, CXCR4, CXXC5, CYP19A1, CYP27B1, CYP2J2, DAB2IP, DACT3, DAXX, DBI, DBX1, DCLK1, DDB1, DDT, DDX17, DDX5, DDX6, DEAF1, DEF6, DENND5B, DGAT1, DHX9, DIAPH1, DICER1, DIDO1, DIPK1C, DKK1, DKK3, DLC1, DLL4, DLX2, DNMT1, DNMT3A, DNMT3B, DOCK2, DOCK8, DOK2, DPY30, DRAP1, DRC2, DROSHA, DSCAM, DSCAML1, DSP, DSTYK, DUOXA1, DUSP1, DUSP14, DVL1, DVL2, E2F1, E2F4, E2F5, EBF1, EBF3, EBI3, ECM1, EDN1, EEF1A1, EEF1A2, EFNA1, EFNA2, EFNA3, EFNA4, EFNA5, EGF, EGFR, EGLN1, EGR1, EHD2, EHF, EID2, EIF2AK4, EIF2B5, EIF3I, EIF4E, EIF4EBP1, EIF4EBP2, EIF6, ELF1, ELF2, ELF3, ELK4, ELL, ELMO1, ENO1, ENPP2, ENPP7, EP300, EPAS1, EPHA2, EPO, EPOR, EPX, ERBB2, ERBIN, EREG, ERF, ERN1, ESR1, ETS1, ETV3, ETV6, ETV7, EXT1, EYA1, EZH2, EZR, F13A1, F2, FABP1, FABP2, FABP4, FABP5, FADD, FAIM2, FAS, FASLG, FBN1, FBXL16, FBXW7, FCER1A, FCGR2A, FFAR2, FGFR2, FHL2, FKBP4, FLT3, FOS, FOXA1, FOXA2, FOXC1, FOXC2, FOXG1, FOXM1, FOXO1, FOXO3, FOXO4, FOXO6, FOXP3, FOXQ1, FPR2, FRS3, FSTL1, FTH1, FUBP1, FUBP3, FUT4, FUT7, FYB1, FZD7, G0S2, G6PD, GAB1, GABPA, GATA2, GATA3, GATA6, GBP5, GCDH, GFI1, GFI1B, GFPT1, GHR, GHRL, GLI1, GLI2, GLIPR1, GNA15, GNAS, GNL2, GNL3, GPAT3, GPC3, GPNMB, GPR132, GPR17, GPR183, GPR50, GPR55, GPR65, GRAP2, GRHL2, GRK2, GRN, GRP, GSK3B, GSTK1, GTF2I, H1-2, H1-3, H2AZ1, H2BC17, HADH, HAVCR1, HAVCR2, HBB, HBP1, HCAR1, HDAC1, HDAC11, HDAC2, HDAC5, HDAC6, HERC2, HGF, HIF1A, HIVEP1, HIVEP2, HJURP, HLX, HMGA1, HMGB1, HMOX1, HNF4A, HNRNPA1, HNRNPC, HNRNPD, HNRNPF, HNRNPK, HNRNPU, HOXA1, HOXA3, HOXA4, HOXA9, HOXB13, HOXB4, HOXD3, HRAS, HRG, HRH1, HRH2, HSP90AA1, HSP90AB1, HSPB1, HSPB8, HSPD1, HSPG2, HSPH1, HTATIP2, HTR1A, HTR2C, HUNK, HUWE1, IAPP, ICAM3, ID2, ID3, ID4, IDH2, IDO1, IFNA2, IFNAR1, IFNAR2, IFNB1, IFNE, IFNG, IFNL1, IFRD1, IFT57, IGF1, IGF2, IGFALS, IGFBP2, IGFBP7, IKZF1, IL10, IL10RB, IL11, IL12RB2, IL13, IL15, IL15RA, IL17A, IL17RA, IL18, IL18R1, IL19, IL1A, IL1B, IL1R1, IL2, IL20RA, IL20RB, IL21, IL21R, IL22, IL23R, IL24, IL25, IL26, IL27, IL2RA, IL2RB, IL3, IL33, IL36B, IL36RN, IL4, IL4R, IL5, IL6, IL6R, IL7, IL9R, ILF3, ILKAP, INAVA, ING4, INHBA, INPP5F, INS, INSR, IPMK, IRAK1BP1, IRAK2, IRAK4, IRF1, IRF2, IRF3, IRF4, IRF5, IRF6, IRF7, IRF8, IRGM, IRS1, IRS2, ISG15, ITGA1, ITGAL, ITGAM, ITGB5, ITIH1, ITK, ITPR2, IZUMO1R, JAG1, JAK2, JAM3, JARID2, JUN, JUNB, JUP, KAT5, KAT6A, KCNA3, KCND3, KCNIP1, KCTD9, KDM4C, KEAP1, KIF23, KIF26A, KIF3A, KIT, KITLG, KLF10, KLF11, KLF13, KLF17, KLF2, KLF3, KLF4, KLF5, KLF6, KLF9, KLK1, KLK4, KLK5, KLK8, KMT2A, KMT2D, KPNB1, KRAS, KRT1, KRT17, KSR1, LAMA2, LAMA4, LAT, LAT2, LCAT, LCK, LDLR, LECT2, LEP, LETMD1, LGALS12, LGALS3, LGALS9, LGALS9B, LGR6, LIF, LILRA2, LILRA5, LILRB1, LIMK1, LIPG, LITAF, LMO4, LOX, LPIN1, LPL, LRP6, LRRC8C, LTB4R, LTBP2, LTBP4, LTC4S, LTF, LXN, LZTS2, MACROH2A1, MAD1L1, MAEL, MAFF, MAFG, MALT1, MANF, MAOA, MAP2K1, MAP2K2, MAP3K11, MAP3K12, MAP3K14, MAP3K3, MAP3K8, MAPK1, MAPK10, MAPK11, MAPK12, MAPK13, MAPK14, MAPK3, MAPK8, MAPK9, MAPKAPK2, MAPKAPK3, MARK2, MATK, MAVS, MAX, MAZ, MBP, MC4R, MECP2, MED1, MED12, MED13, MED13L, MED26, MEDAG, MEIS2, MELK, MEMO1, MEN1, MEP1B, MERTK, MET, METRNL, METTL1, METTL8, MGAT5, MGLL, MLLT3, MMP8, MMP9, MPC1, MPL, MRE11, MS4A1, MSGN1, MSI2, MSR1, MST1, MST1R, MTA2, MTA3, MTBP, MTDH, MTO1, MTOR, MTPN, MUC1, MXI1, MYB, MYBL1, MYC, MYCBP2, MYD88, MYDGF, MYF6, MYH9, MYLK, MYOCD, MYOF, MYT1, N4BP1, NAB2, NAE1, NANOG, NCAPD3, NCKAP1L, NCOA1, NCOA2, NDFIP1, NDN, NDRG1, NEIL2, NFATC1, NFATC2, NFATC3, NFATC4, NFE2L2, NFIL3, NFKB1, NFKBIA, NFKBID, NFKBIZ, NHERF2, NIBAN2, NINJ1, NKX3-1, NLGN1, NLN, NLRC4, NLRC5, NLRP1, NLRP3, NLRP6, NLRP9, NME2, NMU, NOD2, NODAL, NOS2, NOSIP, NOSTRIN, NOTCH1, NOTCH3, NOTCH4, NPAS2, NPC2, NPPA, NPPC, NPR3, NPSR1, NPY, NR0B2, NR1H3, NR1H4, NR1I2, NR2E1, NR2F1, NR2F2, NR2F6, NR3C1, NRAS, NRDE2, NRG1, NRP2, NSMCE3, NTHL1, NTN1, NTRK2, NTRK3, NUCLEOLIN, NUMBL, OBP2B, OBSCN, OLR1, OMG, OSCAR, OSM, PADI2, PAK1, PAK4, PALMD, PARP1, PARP2, PAX4, PBX1, PCBP1, PCBP2, PCDH11Y, PCGF2, PCLAF, PCSK1, PCYT2, PDCD1LG2, PDCD4, PDE10A, PDGFC, PDGFRA, PDHA1, PDK2, PDK4, PDS5B, PELP1, PGR, PHC2, PHF10, PHLPP1, PHLPP2, PIAS2, PIAS3, PIBF1, PIGR, PIK3CA, PIK3CG, PIK3R1, PIK3R5, PIK3R6, PIM1, PIM2, PIM3, PIMREG, PINK1, PITX2, PKD1, PKHD1, PKM, PKP2, PLA2G1B, PLA2G4A, PLA2G6, PLAGL1, PLAGL2, PLAT, PLCL1, PLCL2, PLD1, PLK2, PLK4, PLSCR1, PLTP, PLXND1, PNN, PNPLA2, PNPLA7, POLB, POMC, PON1, POU2AF1, POU2F2, POU5F1, PPARA, PPARD, PPARGC1A, PPP1CA, PPP1R15B, PPP1R1B, PPP2CA, PPP2R2D, PPP2R3A, PPP2R5A, PPP5C, PRDM2, PRF1, PRG2, PRKACB, PRKAR2B, PRKCB, PRKCD, PRKCQ, PRKCZ, PRKD3, PRKG1, PRLR, PRMT5, PRNP, PROCR, PROKR1, PRRX1, PRSS8, PRTN3, PSEN1, PSMB10, PSMB11, PSMC3IP, PSMC5, PSMD7, PTAFR, PTBP1, PTEN, PTGER1, PTGER3, PTGER4, PTGES, PTGES3, PTGS2, PTK2B, PTP4A3, PTPA, PTPN13, PTPN2, PTPN22, PTPN3, PTPN6, PTPRE, PTPRJ, PUF60, PURA, PURB, PXDN, PYCARD, PYY, QRFP, RAB2A, RAC1, RACK1, RAF1, RAMAC, RAP1GDS1, RASSF1, RASSF10, RASSF3, RB1, RB1CC1, RBBP4, RBBP7, RBM14, RBM47, RBMS1, RBMS3, RBP1, RBP3, RBPJ, REL, RELA, RELB, RETNLB, RETSAT, RFC1, RFC4, RFX1, RFX2, RFX3, RFX4, RGS10, RGS19, RGS2, RGS3, RHOA, RIDA, RIGI, RIPK2, RIPK3, RLIM, RLN2, RNASE1, RNASE2, RNF111, RNF138, RNF20, RNF40, ROCK2, ROR2, RORA, RPA2, RPL11, RPL15, RPL21, RPL23A, RPL5, RPRD1B, RPS14, RPS20, RPS25, RPS6KA1, RPS6KA3, RPS6KA4, RPS6KA5, RPS6KB1, RPTOR, RRAS2, RSPO1, RUNX1, RUNX3, RXRA, RXRB, RXRG, S100A16, S100A8, S100A9, S100B, SAA1, SACK1A, SAMSN1, SASH3, SCD, SCGB1A1, SCNN1B, SCRIB, SELENOS, SEMA6A, SEMA7A, SENP1, SERPINA3, SERPINA4, SERPINA6, SERPINC1, SERPINE1, SERPINF1, SERPING1, SERPINH1, SETBP1, SETD1A, SETD7, SFPQ, SFRP1, SFRP2, SFRP4, SFTPA1, SFTPD, SH2B1, SH2B2, SH3KBP1, SHBG, SHH, SIGIRR, SIGLEC7, SIN3A, SIN3B, SIRT1, SIRT3, SIRT7, SLC11A1, SLC16A3, SLC27A1, SLC27A4, SLC27A6, SLC2A1, SLC2A10, SLC2A11, SLC2A4, SLC33A1, SLC39A9, SLC7A11, SLN, SLPI, SMAD1, SMAD4, SMAD7, SMAP2, SMARCA1, SMARCA4, SMARCB1, SMARCE1, SMC3, SMO, SNCB, SNRK, SNX27, SOCS2, SOCS6, SOCS7, SOST, SOX2, SOX5, SOX6, SOX9, SP1, SP110, SP4, SPHK2, SPI1, SPIB, SPIC, SPON2, SPP1, SQSTM1, SRA1, SRGAP1, SSBP2, SSTR2, ST13, STAB1, STAG1, STAM, STAM2, STAMBP, STAP2, STAT1, STAT3, STAT4, STAT5A, STAT5B, STAU1, STEAP1, STEAP2, STIM1, STIM2, STING1, STK24, STK40, STRA6, STRAP, STS, STX2, STYX, SULT2B1, SUV39H1, SWAP70, SYT11, SYVN1, TACR1, TAF10, TAFA4, TAFAZZIN, TARBP2, TAS1R3, TBC1D1, TBK1, TBP, TCF12, TCF20, TCF3, TCF4, TCF7L2, TDG, TEAD4, TERT, TFAP2A, TFAP2E, TFDP1, TFEB, TFPI, TFPI2, TFRC, TG, TGFB1, TGFBR1, TGFBR2, TGM2, TH, THBD, THRA, THRB, TICAM1, TIGIT, TIPE2, TIRAP, TLCD3A, TLR2, TLR3, TLR4, TLR7, TLR9, TNF, TNFAIP6, TNFRSF13C, TNFRSF1A, TNFRSF21, TNFRSF25, TNFRSF4, TNFRSF6B, TNFRSF8, TNFSF13B, TNFSF4, TNK1, TNKS, TOLLIP, TOP2A, TOPBP1, TOR2A, TOX, TP53, TP53BP1, TP63, TPM1, TPSD1, TRA, TRAF3IP2, TRAF3IP3, TRAF4, TRAF5, TRAF7, TRAIP, TRB, TREM1, TREM2, TRIB2, TRIM21, TRIM31, TRIM33, TRIM71, TRIP12, TRMT6, TRMT61A, TRPC1, TSC22D3, TSLP, TSSK3, TUB, TUBB4A, TUG1, TUSC2, TWIST1, TYMS, TYROBP, UBA2, UBA7, UBASH3A, UBD, UBE2I, UBR5, UCHL3, UCHL5, UCP1, UCP2, UGCG, ULK1, UNC5B, USP14, USP28, USP29, USP35, USP36, USP37, USP50, USP7, USP9X, UTP18, UTS2R, VAMP3, VAMP8, VASP, VAV1, VCAN, VDR, VEGFA, VEGFD, VIP, VIPR1, VPS35, VPS4B, VSIR, VTCN1, WAC, WAPL, WASHC1, WDR1, WDR48, WDR5, WDR73, WFS1, WIF1, WNT1, WNT10B, WNT3A, WNT5A, WNT7B, WT1, XAF1, XCL1, XIAP, XRN2, YAP1, YBX3, YWHAQ, YWHAZ, YY1, YY2, ZBTB10, ZBTB14, ZBTB16, ZBTB32, ZBTB33, ZBTB7A, ZC3H12A, ZDHHC7, ZEB1, ZEB2, ZFP36L2, ZIC1, ZIC3, ZMIZ1, ZMIZ2, ZNF217, ZNF24, ZNF276, ZNF300, ZNF366, ZNF382, ZNF423, ZNF451, ZNF507, ZNF521, ZNF598, ZNF710, ZNF711, ZNF740

Column: 43587_2024_682_MOESM3_ESM.xlsx-Supplementary_Table_34-Supplementary_Table_34_Protein-protein_interaction_network_analyses; 43587_2024_682_MOESM3_ESM.xlsx-Supplementary_Table_34-Unnamed_1
Genes (26): CASP3, CCL24, CD27, CD70, CDKN2B, CRLF2, CSK, DAPP1, DSG1, EIF4A1, ETNK1, IL10, IL18, ITGB6, LYN, MGA, MYC, NAMPT, PIK3CG, PLEK, PPARG, PPP1R9B, PRKCB, SNRPD3, TLR5, TRIM5
